Paper: PMC10157865
Gene lists read by software from the paper's tables and supplementary files (Rummagene). Names were converted to human gene symbols, whatever the organism studied; row order is not kept.

Column: ao3c00210.nxml--genes
Caption: expression was determined using the 2−ΔΔCt method, with GAPDH serving as the reference gene. **Table 1**  Primers Used for RT-PCR AnalysisIL-1βIL-6IL-17AIL-22TNF-αTLR4PPARAACERENMAPK8GAPDH
Genes (9): ACE GAPDH IL17A IL22 IL6 MAPK8 PPARA REN TLR4
